Paper: PMC10862482 (part 2 of 4)
Gene lists read by software from the paper's tables and supplementary files (Rummagene). Names were converted to human gene symbols, whatever the organism studied; row order is not kept.

Column: Table_1.xlsx-Supplementary_Table_3-Unnamed_2
Genes (2443): A3GALT2, AAK1, AAR2, AARS1, ABCB6, ABCC5, ABCC8, ABCE1, ABCG2, ABHD12, ABHD17A, ABHD17C, ABI2, ABT1, ABTB2, ACAD10, ACAP2, ACBD5, ACE, ACMSD, ACO2, ACOT13, ACOXL, ACP1, ACP2, ACSF3, ACSL6, ACSM5, ACSS1, ACSS2, ACTR1A, ACVR2B, ADAM10, ADAM15, ADAMTS13, ADAMTS18, ADAMTSL4, ADARB1, ADAT1, ADAT3, ADCY3, ADCY5, ADCY6, ADCY9, ADGRA1, ADGRB2, ADGRB3, ADGRL2, ADK, ADORA2B, ADPGK, ADSL, AFF3, AGAP1, AGBL2, AGBL4, AGMAT, AK5, AKAP6, AKR1A1, AKT3, AKTIP, ALDH2, ALDOA, ALKAL2, ALKBH3, ALPK1, AMBRA1, AMFR, AMHR2, AMIGO1, AMIGO2, AMIGO3, AMN, AMPD1, AMPD2, AMT, ANAPC10, ANAPC4, ANAPC7, ANGPTL7, ANKDD1B, ANKLE2, ANKRD13A, ANKRD13B, ANKRD26, ANKRD28, ANKRD29, ANKRD31, ANKRD44, ANKRD45, ANKRD54, ANKRD6, ANKS1A, ANKS1B, ANKS6, ANKZF1, ANTXR2, AP1S1, AP3B1, AP3M1, AP4M1, APC, APEH, APH1A, API5, APMAP, APOBEC2, APOBR, APOC1, APOC3, APOE, ARAP1, ARF3, ARFGAP2, ARFGEF2, ARG1, ARHGAP1, ARHGAP15, ARHGAP19, ARHGAP27, ARHGAP28, ARHGDIG, ARHGEF2, ARHGEF26, ARHGEF28, ARHGEF7, ARL13B, ARL14EP, ARL15, ARL17A, ARL17B, ARL3, ARL8A, ARMC12, ARMH2, ARNT, ARPC1A, ARPC1B, ARPC3, ARPP21, ART3, AS3MT, ASB16, ASCC3, ASH1L, ASIC2, ASPHD1, ASPM, ASTN2, ASXL1, ASXL3, ATF7, ATG13, ATG4D, ATG9A, ATP11A, ATP13A1, ATP13A2, ATP1A3, ATP2A1, ATP2A2, ATP5MC1, ATP5MC2, ATP5MF, ATP5MF-PTCD1, ATP5PO, ATP6V0A2, ATP6V1E2, ATP8B3, ATXN1L, ATXN2, ATXN2L, ATXN3, ATXN7L2, ATXN7L3, AUTS2, AVL9, AXIN1, AZGP1, B3GNT4, B4GALNT2, BABAM2, BACE2, BACH1, BAD, BAG5, BAIAP2, BAK1, BANK1, BAP1, BAZ1A, BBS2, BBS4, BBX, BCDIN3D, BCKDK, BCL11A, BCL11B, BCL2, BCL2L11, BCL2L13, BCL7A, BCL7C, BCS1L, BDH2, BDNF, BEND5, BEND6, BID, BLK, BLTP3A, BMAL1, BMP8A, BMPR1B, BNC2, BNIPL, BOLL, BORCS7, BPTF, BRAP, BRCA1, BRD8, BRINP2, BRINP3, BRWD1, BSN, BTBD2, BTBD7, BTBD9, BTD, BTN1A1, BTN2A1, BTN2A2, BTN3A1, BTN3A2, BTN3A3, BTRC, BUD31, BYSL, C10orf95, C11orf96, C12orf42, C12orf76, C15orf61, C16orf90, C17orf107, C17orf58, C19orf73, C1QBP, C1QTNF4, C1orf146, C1orf54, C1orf56, C2CD4A, C3orf18, C3orf38, C3orf62, C5orf34, C5orf47, C8orf74, C9orf153, CA10, CA14, CACFD1, CACNA1C, CACNA1D, CACNA2D2, CACNB3, CACYBP, CADM1, CADM2, CADPS, CADPS2, CALB2, CALCOCO2, CALCR, CALML6, CALN1, CAMKK2, CAMKMT, CAMKV, CAMTA1, CAMTA2, CAND2, CARF, CASP9, CAST, CAT, CATSPERZ, CBX1, CBX4, CBX5, CBX8, CCDC121, CCDC134, CCDC146, CCDC148, CCDC17, CCDC171, CCDC34, CCDC39, CCDC47, CCDC57, CCDC61, CCDC62, CCDC68, CCDC71, CCDC85A, CCDC85B, CCDC88B, CCDC92, CCK, CCL28, CCND1, CCND3, CCNE1, CCNH, CCNL1, CCNT2, CCP110, CCR1, CCR2, CCR3, CCR5, CCR9, CCRL2, CCSER1, CD151, CD19, CD247, CD2BP2, CD33, CD3D, CD3E, CD3G, CD47, CD79B, CDC23, CDC25C, CDC37, CDC42BPB, CDC42SE1, CDC42SE2, CDCP1, CDH13, CDH15, CDH22, CDH7, CDHR4, CDIPT, CDK2, CDK5RAP3, CDKAL1, CDKN2C, CELA2A, CELA2B, CELF1, CELF6, CELSR2, CELSR3, CEMIP, CEND1, CENPA, CENPE, CENPL, CENPO, CENPV, CEP120, CEP164, CEP170, CEP97, CERCAM, CERT1, CFAP119, CFAP251, CFAP65, CFAP74, CFL1, CGGBP1, CHADL, CHAF1A, CHDH, CHFR, CHID1, CHMP3, CHORDC1, CHP2, CHRNA2, CHRNE, CHST10, CHST4, CHST8, CIART, CILP2, CINP, CIP2A, CIPC, CISD2, CISH, CKAP5, CKB, CKMT1A, CKMT1B, CLCN2, CLDN11, CLDN23, CLIP1, CLK2, CLN3, CLVS1, CMIP, CMTR2, CNGB3, CNIH2, CNNM2, CNOT9, CNPPD1, CNPY4, CNTNAP2, COA8, COBLL1, COG4, COG8, COL16A1, COMMD10, COMP, COPS6, COPZ1, COPZ2, COQ10B, COQ4, CORO1A, CORO6, COX5A, COX8C, CPEB4, CPLX3, CPNE3, CPNE4, CPS1, CPSF4, CPSF6, CPT1A, CRACR2B, CRB1, CRB2, CREB3L1, CREBZF, CRHR1, CRIM1, CRIPT, CRIPTO, CROCC, CRTAC1, CRTAM, CRTC1, CSDE1, CSE1L, CSF2, CSF3, CSH2, CSHL1, CSMD1, CSMD2, CSNK1D, CSNK1E, CSNK1G2, CSPG5, CSRNP3, CST7, CSTPP1, CTBP2, CTDSP1, CTF1, CTNNA2, CTNNB1, CTSB, CTSK, CTSS, CTSW, CUEDC1, CUEDC2, CWC27, CWH43, CXCR6, CXXC5, CYB561D1, CYB5B, CYB5R5, CYBRD1, CYP17A1, CYP1A1, CYP20A1, CYP27A1, CYP3A5, CYP3A7, CYSTM1, DAB1, DAG1, DAGLB, DAP3, DAPK3, DARS2, DAXX, DCAF1, DCAF12, DCAF4, DCAF7, DCAKD, DCC, DCP1B, DCST1, DCST2, DCUN1D4, DDB2, DDC, DDI2, DDN, DDX19A, DDX19B, DDX20, DDX23, DDX27, DDX42, DEDD2, DEF6, DEFB110, DEFB112, DEFB134, DEFB135, DEFB136, DENND1A, DEPDC5, DERL2, DESI1, DEUP1, DGCR8, DGKG, DGKI, DGKZ, DGLUCY, DHFR2, DHH, DHODH, DHRS11, DHX30, DHX33, DHX36, DHX38, DIABLO, DIDO1, DIPK1A, DIS3L, DLG2, DLGAP4, DMPK, DMRTA2, DMWD, DMXL2, DNAH1, DNAH10, DNAH14, DNAJB2, DNAJB4, DNAJC1, DNAJC11, DNAJC16, DNAJC19, DNAJC27, DNAJC3, DNAJC4, DNALI1, DNASE1, DNASE2, DNER, DNM1, DNM2, DNMT3A, DNPEP, DOC2A, DOCK3, DPAGT1, DPCD, DPF3, DPH6, DPM3, DPP9, DPY19L1, DPY19L4, DPYD, DPYSL4, DPYSL5, DRC2, DSCAM, DST, DUSP26, DUSP6, DYNC1I1, DYNC1I2, DYNLT2B, DZIP3, E2F3, EBF1, EBF2, ECE2, ECM1, EDEM2, EDNRB, EEF1A2, EEF2, EFCAB5, EFEMP2, EFNA1, EFNA3, EFNA4, EFNA5, EFR3B, EHBP1, EHBP1L1, EHMT1, EIF2B4, EIF2B5, EIF2S2, EIF3L, EIF4G1, EIF5, EIF5A2, EIF5AL1, ELAVL4, ELF5, ELL3, ELOVL3, ELP3, EML2, EML6, ENAH, ENO3, ENO4, ENPP3, ENSA, ENTPD6, ENTREP3, EP300, EPB41L1, EPB41L4B, EPDR1, EPHA3, EPHB1, EPHB2, EPS8L2, ERAP1, ERBB3, ERBB4, ERC2, ERI1, ERICH3, ERO1A, ERP44, ESRP1, ESRRA, ESYT1, ETS2, ETV5, EVI5, EXOG, EXOSC10, EXT1, F13B, F2, FAF1, FAIM2, FAM114A2, FAM117A, FAM117B, FAM120A, FAM120AOS, FAM131A, FAM13B, FAM167A, FAM177A1, FAM180B, FAM216A, FAM219B, FAM47E, FAM53C, FAM89B, FANCE, FARP1, FASN, FBF1, FBLN5, FBRS, FBRSL1, FBXL15, FBXL17, FBXL18, FBXL19, FBXO36, FBXO46, FCSK, FDFT1, FDPS, FDX2, FERMT3, FEZ2, FEZF1, FGF19, FGF21, FGFR1, FGFR4, FGL2, FHIT, FHL2, FIBCD1, FIBP, FIGN, FIMP1, FKBP11, FKBP2, FKBP5, FLAD1, FLRT1, FLT3, FNBP4, FNDC5, FNIP1, FOSL1, FOXA3, FOXO3, FOXP2, FOXP4, FPGT-TNNI3K, FRAT1, FRAT2, FRMD5, FRRS1L, FRS3, FSBP, FSHB, FSTL5, FTO, FTSJ3, FUBP1, FUS, FUT1, FUT2, FXR1, FYCO1, GAB2, GABBR2, GABPB2, GABRB3, GADD45G, GAL3ST4, GALC, GALK1, GALNT10, GALNT16, GALNT4, GALNTL6, GALR3, GATA4, GATAD2A, GATD1, GBA1, GBE1, GBF1, GBGT1, GCAT, GCDH, GCKR, GCNT4, GDE1, GDF15, GDPD3, GFI1, GFPT1, GGNBP2, GGT7, GH1, GH2, GID8, GINS1, GIP, GIPC2, GIPR, GIT1, GIT2, GLB1L, GLDN, GLMN, GLP2R, GLS2, GLT8D1, GLTP, GLYCTK, GLYR1, GMIP, GMPPB, GNAI2, GNAI3, GNAO1, GNAT1, GNAT2, GNB1, GNGT1, GNL2, GNL3, GNPNAT1, GNRH2, GOLGA2, GOLGA3, GOLPH3L, GON4L, GP1BA, GP2, GPBP1L1, GPC2, GPN1, GPN3, GPR137, GPR139, GPR141, GPR149, GPR37L1, GPR52, GPR61, GPRC5B, GPX1, GRAMD2A, GRB10, GRB14, GRIA1, GRID1, GRID2, GRIK5, GRIN3A, GRM2, GRM3, GRM4, GRM8, GRP, GSAP, GSDMA, GSK3A, GSK3B, GSS, GSTM1, GSTM2, GSTM4, GTF2A1L, GTF2I, GTF2IRD1, GTF3A, H1-0, H1-1, H1-2, H1-3, H1-4, H1-6, H2AC1, H2AC11, H2AC12, H2AC4, H2AC6, H2AC7, H2AC8, H2AX, H2AZ2, H2BC1, H2BC11, H2BC12, H2BC3, H2BC5, H2BC9, H3-3B, H3C1, H3C2, H3C3, H3C4, H3C6, H3C7, H4C1, H4C2, H4C3, H4C4, H4C5, H4C6, H4C7, H4C9, HACD2, HACL1, HAPLN4, HARBI1, HAS3, HAT1, HBEGF, HCAR1, HCAR2, HCAR3, HCK, HCN3, HCN4, HCRTR1, HDAC5, HDHD2, HECTD4, HEG1, HEMK1, HES5, HEXA, HEY2, HEYL, HFE, HHLA2, HIGD2B, HINT1, HIP1, HIP1R, HIRIP3, HIVEP1, HIVEP2, HIVEP3, HMBS, HMGA1, HMGB1, HMGCR, HMGN1, HMGN4, HNF4G, HNRNPA1, HOOK2, HOXA1, HOXA10, HOXA11, HOXA13, HOXA2, HOXA3, HOXA5, HOXA6, HOXA7, HOXA9, HOXB1, HOXB2, HOXB3, HOXB4, HOXB5, HOXB6, HOXB7, HOXB8, HP, HPCA, HPR, HRC, HROB, HS6ST3, HSD17B12, HSD17B14, HSD3B7, HSP90AA1, HSPD1, HSPE1, HSPE1-MOB4, HTR1D, HTR1F, HTR3D, HVCN1, HYAL1, HYAL3, HYDIN, HYOU1, HYPK, ICA1L, ICAM1, ICAM3, ICAM4, ICAM5, IER3IP1, IFI30, IFNA10, IFNA13, IFNA14, IFNA16, IFNA17, IFNA21, IFNA6, IFNA7, IFNAR1, IFNAR2, IFRD2, IFT38, IFT56, IFT57, IFT81, IGF1R, IGF2BP1, IGHMBP2, IGLON5, IGSF9B, IHH, IHO1, IKZF4, IL10RB, IL12RB1, IL20RB, IL27, IL3, IL31, IL34, ILF3, ILRUN, INA, INCA1, INKA1, INKA2, INO80E, INPP4B, INTS12, INVS, IP6K1, IP6K2, IP6K3, IPO9, IQCF6, IQCH, IQCK, IQCN, IQGAP3, IQSEC1, ISCA1, ISL1, IST1, ITCH, ITGAL, ITGAM, ITGAX, ITGB4, ITGB6, ITIH1, ITIH3, ITIH4, ITPR3, ITSN1, IZUMO1, JADE2, JAK1, JAKMIP3, JAZF1, JHY, JMJD1C, JMJD7, JMJD7-PLA2G4B, KANSL1, KAT7, KAT8, KATNAL2, KBTBD4, KCNB2, KCNC3, KCND3, KCNG3, KCNH2, KCNH6, KCNIP4, KCNJ11, KCNJ12, KCNJ3, KCNJ4, KCNJ6, KCNK3, KCNK4, KCNMA1, KCNN2, KCNN3, KCNQ5, KCTD10, KCTD13, KCTD15, KCTD21, KCTD8, KDELR2, KDM1A, KDM3A, KDM3B, KDM4C, KEAP1, KHDC1, KHDC1L, KHDC4, KIAA1586, KIF16B, KIF1C, KIF20A, KIF3B, KIT, KLC1, KLC2, KLF1, KLF14, KLF16, KLF3, KLF7, KLHL20, KLHL21, KLHL26, KLHL27, KLHL32, KMT2A, KMT2D, KNDC1, KNOP1, KNTC1, KPNA2, KRI1, KRT13, KRT31, KRT32, KRT33A, KRT33B, KRT34, KRT35, KRT36, KRT37, KRT38, KRTAP16-1, KRTAP17-1, KRTAP29-1, KRTAP4-11, KRTAP4-12, KRTAP4-5, KRTAP4-6, KRTAP4-7, KRTAP4-8, KRTAP4-9, KRTAP9-1, KRTAP9-2, KRTAP9-3, KRTAP9-4, KRTAP9-6, KRTAP9-7, KRTAP9-8, KRTAP9-9, KRTCAP2, KSR2, L1TD1, L3MBTL2, L3MBTL3, LACTBL1, LAMA3, LAMTOR2, LAMTOR4, LARS2, LAT, LCMT2, LCTL, LDB2, LDHAL6B, LEMD2, LENEP, LEO1, LEPR, LEPROT, LGR4, LGSN, LHCGR, LHFPL2, LHFPL4, LIMD1, LIMD2, LIN7B, LIN7C, LINGO1, LINGO2, LIPC, LKAAEAR1, LMAN1L, LMNA, LMO7, LMOD1, LMTK1, LMX1B, LONRF2, LOXL1, LOXL4, LPA, LPAR2, LRFN2, LRIG1, LRMDA, LRP1B, LRP4, LRRC1, LRRC2, LRRC25, LRRC37A, LRRC43, LRRC46, LRRC53, LRRC66, LSAMP, LSM4, LSM5, LSMEM2, LTBP3, LTF, LTO1, LUZP1, LYRM2, LYRM7, LYSMD1, LYSMD2, LYZ, LYZL4, LZTFL1, LZTS2, MACF1, MACROD1, MACROD2, MAD1L1, MADD, MAGI2, MAK16, MALRD1, MAML3, MAMSTR, MAN1A1, MANBA, MANF, MAP1A, MAP1B, MAP2K1, MAP2K2, MAP2K3, MAP2K5, MAP3K12, MAP3K19, MAP3K3, MAP4, MAP6D1, MAPDA, MAPK3, MAPK6, MAPKAPK3, MAPKAPK5, MAPKBP1, MAPT, MARK3, MARS2, MASP2, MAST1, MAST2, MAST3, MAST4, MASTL, MAU2, MAZ, MBD2, MBLAC1, MC4R, MCC, MCF2L, MCHR1, MCL1, MCM7, MCTP1, MDFIC, MDGA2, MDH2, MDK, MDN1, MEAF6, MED20, MED22, MED23, MED24, MEF2C, MEF2D, MEI1, METAP1D, MEX3A, MFAP1, MFAP2, MFAP3, MFHAS1, MGA, MICALL1, MIGA1, MINDY2, MINK1, MIP, MIS12, MLF1, MLIP, MLLT10, MLLT11, MLN, MLXIP, MMAB, MMEL1, MMP16, MMP24, MMS22L, MOB4, MOK, MON1A, MON1B, MPI, MPND, MPPED2, MPV17L2, MRAS, MRGPRD, MRGPRF, MRM1, MROH8, MRPL10, MRPL28, MRPL33, MRPL37, MRPL38, MRPL43, MRPS14, MRPS21, MRPS26, MRTFA, MSANTD1, MSI2, MSL2, MSRA, MST1, MST1R, MSTO1, MTA3, MTCH2, MTCL2, MTIF3, MTMR9, MTOR, MTSS2, MTX1, MUC1, MUC4, MUC8, MUS81, MUSTN1, MVK, MVP, MX1, MYBPC3, MYBPHL, MYDGF, MYH15, MYL11, MYL3, MYL6, MYL6B, MYO18A, MYO19, MYO1E, MYO1H, MYO9A, N4BP2L1, N4BP2L2, NAA25, NAALAD2, NABP2, NADK, NANP, NAPSA, NARS2, NASP, NAT16, NATD1, NAV1, NBEAL1, NBR1, NCAM1, NCAN, NCK1, NCKAP5L, NCKIPSD, NCOA1, NCOA6, NCOA7, NCOR1, NCR3LG1, NDRG3, NDUFA13, NDUFS3, NECTIN2, NEGR1, NEIL2, NEK4, NEK6, NEO1, NEXN, NFAM1, NFAT5, NFATC2IP, NFE2, NFE2L1, NFIL3, NFKB2, NFKBIZ, NFU1, NHEJ1, NHERF2, NHSL3, NICN1, NIM1K, NINL, NISCH, NKAIN2, NKAPL, NKX2-4, NLGN1, NLRP1, NME5, NME9, NMT1, NOB1, NOL12, NOL4L, NOS3, NOVA2, NPAS1, NPBWR2, NPC1, NPFF, NPNT, NPTX1, NPW, NPY, NQO1, NR1H2, NR1H3, NR1I2, NR3C1, NRAS, NRBF2, NREP, NRG1, NRN1, NRXN1, NRXN2, NRXN3, NSF, NSFL1C, NSRP1, NSUN3, NT5C2, NT5DC2, NTAN1, NTHL1, NTM, NTN5, NTNG1, NTRK2, NUCB1, NUCB2, NUCKS1, NUDT21, NUDT22, NUDT3, NUP160, NUP210, NUP54, NUP88, NUPR1, NXPE3, OARD1, OAS1, OAS2, OAS3, OBP2B, OGFOD1, OLA1, OLFM4, ONECUT1, OPCML, OPRL1, OPRM1, OR4S1, ORAI3, OSBPL7, OTUD4, OTUD7A, OVOL1, P2RX4, P2RX7, PA2G4, PABPC4, PACRG, PACS1, PACSIN1, PACSIN3, PAFAH1B2, PAGR1, PAIP1, PAM, PANK4, PARD3, PARD3B, PARL, PARP6, PATJ, PAX2, PAX5, PAX8, PBRM1, PBX4, PBXIP1, PCBP2, PCCB, PCDH17, PCDH7, PCDH9, PCED1A, PCED1B, PCGF5, PCGF6, PCNP, PCSK1, PCSK2, PCSK7, PDAP1, PDE1C, PDE4A, PDE4B, PDE4C, PDE4D, PDIA2, PDIA3, PDILT, PDS5B, PDXDC1, PDZD7, PDZK1IP1, PDZRN4, PEF1, PEPD, PFDN1, PFDN6, PFKFB4, PFN1, PGAM5, PGAP6, PGBD1, PGC, PGPEP1, PGPEP1L, PHACTR1, PHC2, PHF13, PHF2, PHF3, PHF7, PHKG2, PHTF2, PI4K2B, PIAS4, PIDD1, PIGF, PIGK, PIGL, PIGU, PIGW, PIK3C2A, PIK3C2G, PIK3C3, PIK3R2, PIK3R3, PINX1, PIPOX, PISD, PITX3, PJA2, PKD2, PKD2L2, PKHD1, PKLR, PKM, PKP4, PLA2G15, PLA2G4B, PLAGL2, PLCB1, PLCB3, PLCB4, PLCD3, PLCD4, PLCH2, PLCL1, PLD2, PLEKHA4, PLEKHA5, PLEKHM1, PLSCR1, PLSCR2, PM20D1, PMEL, PMFBP1, PML, PMM1, PMVK, PNPLA2, PNPO, POC1B, POC1B-GALNT4, POC5, POFUT1, POFUT3, POLD1, POLE, POLK, POLL, POLR1F, POLR2F, POLR2L, POM121C, POM121L2, POMC, POR, POU2F1, POU2F2, POU3F3, POU6F2, PPARD, PPARG, PPCDC, PPFIA3, PPIA, PPIP5K1, PPL, PPM1G, PPM1K, PPM1M, PPP1CB, PPP1CC, PPP1R13B, PPP1R14B, PPP1R15A, PPP1R3A, PPP1R3B, PPP2R3A, PPP2R3C, PPP2R5C, PPP3CA, PPP3R2, PPP4C, PPRC1, PPTC7, PRAG1, PRC1, PRDX2, PRDX5, PREPL, PREX1, PRICKLE4, PRIMA1, PRKAG1, PRKCB, PRKD1, PRKG1, PRKN, PRMT6, PRMT7, PRORP, PROS1, PRPF3, PRPH2, PRR13, PRR14, PRR14L, PRR15L, PRRC2C, PRRT2, PRSS16, PRSS3, PRSS36, PRSS53, PRSS55, PRSS8, PRUNE1, PRXL2B, PSD, PSD4, PSIP1, PSMA5, PSMA6, PSMB7, PSMC3, PSMC5, PSMC6, PSMD2, PSMD3, PSMD9, PSMG1, PSRC1, PTBP2, PTCD1, PTGFR, PTH1R, PTK2B, PTP4A1, PTPN11, PTPN7, PTPRA, PTPRD, PTPRG, PTPRJ, PTPRN, PTRHD1, PURB, PURG, PXMP2, PYCARD, PYDC1, PYGB, PYGO2, QKI, QPCTL, QRICH1, QTRT1, R3HCC1L, RAB1B, RAB25, RAB27B, RAB29, RAB3A, RAB5B, RAB5IF, RABEP1, RABEP2, RABGAP1L, RAC1, RAD52, RAD54B, RAD54L2, RAD9B, RALGDS, RALY, RALYL, RANBP1, RANBP17, RANGAP1, RAP2A, RAPGEF6, RAPH1, RAPSN, RASA1, RASA2, RASGRF1, RASGRP2, RASIP1, RASSF1, RAVER1, RBBP6, RBFOX1, RBKS, RBL2, RBM15B, RBM19, RBM25, RBM5, RBM6, RBMS1, RBMS2, RC3H1, RCAN2, RCCD1, RCN1, RCVRN, REEP3, REEP5, RELN, RERE, RESP18, RETNLB, RETREG2, REXO1, REXO4, RFLNA, RFT1, RFTN2, RGL2, RGS11, RGS12, RGS17, RGS19, RHEBL1, RHOA, RHOQ, RIMS4, RIOK3, RIPOR2, RIT1, RIT2, RMC1, RMDN1, RNASEH2A, RNF103, RNF103-CHMP3, RNF111, RNF122, RNF123, RNF167, RNF19B, RNF214, RNF25, RNF40, RNF41, ROBO1, ROBO2, ROGDI, RORA, RP1L1, RPAIN, RPAP2, RPGRIP1L, RPH3A, RPL10A, RPL10L, RPL22L1, RPL24, RPL27A, RPL4, RPL41, RPL5, RPL6, RPL7A, RPLP2, RPP25, RPRD2, RPS10, RPS10-NUDT3, RPS13, RPS26, RPS6KA4, RPS6KA5, RPTOR, RRAGD, RRN3, RSBN1L, RSPH6A, RSPO1, RSRC1, RSRC2, RSU1, RTBDN, RTN4, RTN4RL1, RTP3, RUSC1, RXFP4, S100PBP, S1PR5, SACM1L, SAE1, SALL3, SBK1, SCAMP1, SCAMP2, SCAMP3, SCAMP4, SCAMP5, SCARB2, SCG3, SCGN, SCIMP, SCN1A, SCN2A, SCN4A, SCNM1, SCRN2, SCUBE3, SCYL1, SDCCAG8, SDHB, SDK1, SEC16B, SEMA3F, SEMA4A, SEMA4D, SEMA4G, SEMA6C, SEMA6D, SENP7, SENP8, SEPHS2, SEPSECS, SEPTIN1, SEPTIN12, SERF2, SERINC4, SERPINC1, SERPINE1, SETBP1, SETD1A, SETD5, SETDB1, SEZ6L2, SF3B1, SF3B3, SFI1, SFMBT1, SFTPA1, SFTPA2, SFXN2, SGCB, SGCZ, SGF29, SGSM3, SH2B1, SH2B3, SH3GL1, SH3RF3, SH3YL1, SHISA4, SHISAL2B, SHOX2, SHTN1, SIDT2, SIGLECL1, SIK3, SIM1, SIX5, SKAP1, SKAP2, SKIDA1, SKOR1, SKOR2, SLA2, SLC10A7, SLC11A1, SLC14A2, SLC15A5, SLC16A14, SLC16A3, SLC17A1, SLC17A2, SLC17A3, SLC17A4, SLC17A9, SLC22A12, SLC22A3, SLC22A31, SLC23A3, SLC24A3, SLC25A11, SLC25A12, SLC25A13, SLC25A22, SLC25A26, SLC25A37, SLC25A44, SLC27A4, SLC2A2, SLC2A6, SLC35B1, SLC35D4, SLC35F6, SLC35G2, SLC35G5, SLC37A4, SLC39A13, SLC39A8, SLC3A1, SLC41A1, SLC45A3, SLC4A1, SLC4A10, SLC4A1AP, SLC50A1, SLC52A1, SLC5A11, SLC68A1, SLC6A20, SLC6A4, SLC7A13, SLC7A6, SLC7A6OS, SLC9B1, SLC9B2, SLC9C2, SLCO3A1, SLF2, SLIT2, SLITRK6, SLTM, SLX4, SMARCA4, SMARCAD1, SMARCC1, SMARCC2, SMARCD2, SMCO4, SMG6, SMIM22, SMIM29, SMPD3, SNAPC3, SNAPC5, SNF8, SNIP1, SNRNP70, SNRPC, SNRPD2, SNTB2, SNTG2, SNU13, SNX11, SNX17, SNX19, SNX32, SNX4, SOCS5, SORCS3, SORT1, SOX11, SOX5, SOX6, SOX7, SP1, SP2, SP4, SP6, SP7, SPAG7, SPATA18, SPATA19, SPATA31H1, SPCS1, SPDEF, SPDYA, SPHKAP, SPI1, SPMIP11, SPNS1, SPP1, SPPL2C, SPRY4, SPRYD4, SPTBN5, SRCAP, SREBF2, SREK1IP1, SRGAP3, SRM, SRP19, SRP54, SRR, SRRM3, SRSF1, SSBP2, SSBP3, SSH2, SSR2, ST3GAL2, ST6GALNAC5, STAB1, STAG1, STAG3, STAP2, STARD10, STAU1, STH, STIL, STIMATE, STIMATE-MUSTN1, STIP1, STK16, STK24, STK32C, STK33, STK35, STK36, STKLD1, STOML1, STON1-GTF2A1L, STRADA, STRC, STX17, STX19, STX1B, STX4, STYX, STYXL1, SUFU, SUGP1, SULT1A1, SULT1A2, SUOX, SUPT7L, SURF1, SURF2, SURF4, SURF6, SWI5, SYCE1L, SYMPK, SYPL2, SYT11, SYT13, SYT14, SYT4, TAC4, TACO1, TAF11, TAF6, TAFA5, TAGLN, TAL1, TALDO1, TANGO2, TAOK2, TAPBP, TARBP2, TARDBP, TARS2, TAS1R1, TBC1D10B, TBC1D21, TBR1, TBX15, TBX6, TCAIM, TCEA2, TCF20, TCF4, TCF7L2, TCHP, TCP11, TCTA, TCTN1, TDP2, TEAD3, TEF, TENM2, TERF2, TEX10, TEX264, TEX29, TEX46, TFAP2B, TFAP2D, TFEB, TGFBRAP1, TGIF2-RAB5IF, TGM7, TH, THAP3, THBS3, THRA, THSD7B, THUMPD3, TIMM17A, TIPARP, TIPE1, TIPE2, TIPIN, TLCD3B, TLE1, TLE4, TLR10, TLR9, TLX3, TM4SF19, TM6SF2, TM9SF4, TMC5, TMED6, TMEM106A, TMEM126A, TMEM126B, TMEM151A, TMEM158, TMEM160, TMEM161B, TMEM163, TMEM18, TMEM184B, TMEM196, TMEM219, TMEM25, TMEM52, TMEM54, TMEM60, TMEM69, TMOD2, TMOD3, TMPRSS2, TMUB2, TNFRSF14, TNKS, TNN, TNNI3K, TNRC6A, TNRC6B, TNRC6C, TOGARAM2, TOMM40, TOMM6, TOPAZ1, TP53BP1, TP53INP2, TRAF3, TRAFD1, TRAIP, TRAP1, TRAPPC14, TRAPPC4, TREM2, TRIM35, TRIM38, TRIM46, TRIM47, TRIM65, TRIM66, TRIM72, TRIM8, TRIOBP, TRIP11, TRIP12, TRMT10C, TRMT112, TRMT2A, TRMT61A, TRMT61B, TRPM3, TRPM4, TRPS1, TRPT1, TRUB2, TSC2, TSKU, TSLIG2, TSNARE1, TSPAN4, TSR1, TSSK6, TTC19, TTC29, TTC34, TTC36, TTI2, TTLL4, TTLL6, TUBA1C, TUBA4A, TUBGCP4, TUFM, TULP1, TULP2, TUSC2, TUSC3, TUT7, TWF2, TXNL4B, TYK2, UBA7, UBAP2, UBASH3B, UBE2D3, UBE2Q2, UBE2R2, UBE2W, UBE2Z, UBE3B, UBIAD1, UBN1, UBQLN4, UBR2, UBR7, UBTF, UBXN6, UBXN7, UGGT2, ULK3, ULK4, UMOD, UNC13D, UNC45A, UNC5C, UNC79, UNK, UPK3B, UQCC2, UQCC5, URM1, USP19, USP3, USP33, USP35, USP37, USP38, USP4, USP49, UTP4, UTRN, VAC14, VAX1, VCL, VEGFA, VEGFB, VEPH1, VEZF1, VGF, VGLL4, VIL1, VIPR1, VIRMA, VIT, VKORC1, VPS11, VPS13C, VPS16, VPS29, VPS33A, VPS33B, VPS35L, VPS37B, VPS4A, VRK1, VSIG10L, VSX1, WAPL, WARS2, WBP1L, WBP2, WDPCP, WDR12, WDR20, WDR43, WDR76, WDR82, WNK1, WNT3, WRN, WWP1, WWP2, XCR1, XKR6, XRCC3, XRCC6, XXYLT1, XYLB, YARS1, YEATS2, YEATS4, YIF1A, YJEFN3, YME1L1, YPEL3, YWHAZ, YY1AP1, ZBED8L, ZBTB10, ZBTB11, ZBTB20, ZBTB22, ZBTB35, ZBTB37, ZBTB38, ZBTB41, ZBTB48, ZBTB7A, ZBTB7B, ZBTB7C, ZC3H10, ZC3H12A, ZC3H4, ZC3HAV1, ZCCHC4, ZCCHC7, ZCCHC8, ZDBF2, ZDHHC21, ZDHHC8, ZFAND2B, ZFHX3, ZFP64, ZFYVE1, ZFYVE21, ZGLP1, ZKSCAN1, ZKSCAN4, ZKSCAN5, ZKSCAN8, ZMIZ2, ZMYND10, ZNF101, ZNF12, ZNF14, ZNF142, ZNF165, ZNF19, ZNF3, ZNF322, ZNF337, ZNF362, ZNF366, ZNF394, ZNF408, ZNF48, ZNF500, ZNF512, ZNF513, ZNF526, ZNF536, ZNF574, ZNF598, ZNF605, ZNF629, ZNF646, ZNF654, ZNF655, ZNF664, ZNF668, ZNF689, ZNF747, ZNF76, ZNF768, ZNF771, ZNF778, ZNF785, ZNF789, ZNF821, ZNF839, ZNFX1, ZNHIT3, ZNRD2, ZRANB1, ZSCAN16, ZSCAN21, ZSCAN29, ZSCAN31, ZSCAN9, ZSWIM6, ZSWIM7, ZWILCH, ZZZ3
